Gene lists read by software from the paper's tables and supplementary files (Rummagene). Names were converted to human gene symbols, whatever the organism studied; row order is not kept.

Genes (9): MLPH, CLDN7, KRT8, SPDEF, KRT19, S100A14, PRSS8, ARG2, KRT18
Column: jci-134-164227-s194.pdf-16-Unnamed_1

Genes (128): HSPA6, MUCL1, CHP1, AARD, CCN2, ASPH, TSPAN1, BNIP3, BGN, CFL1, S100A16, PDK3, ERP29, SDC2, PRSS23, RPL19, BAG1, RPL30, MVP, FBLN5, MYL12B, RARRES1, ADM, C1R, MSLN, P4HA1, KRT7, NAPRT, MMP7, TUFM, IGFBP7, MGP, COL9A2, ACTG2, SLC25A39, KLK7, RPL23A, VEGFA, FN1, TIMP1, JUN, SPINT2, NPY1R, RBP1, ANXA2, MYL6, WIF1, UCP2, RPS15, SCGB3A1, KRT17, KRT81, SORBS2, RPS18, PSCA, CCL5, TAGLN2, CEACAM5, IFITM1, CRABP1, YWHAH, GDPD3, KRT14, RPL29, LALBA, CLU, CCND1, MDM4, HSPB1, INTS1, TGFBI, RPS19, ACTG1, PTN, GSN, IFITM3, CPQ, VIM, COL9A3, KRT15, KRT6B, TACSTD2, MAFB, CEACAM6, AQP3, S100P, GABRP, FDCSP, SDR16C5, VAMP8, GAPDH, S100A14, CD109, TNFRSF12A, HAPLN1, CXCL1, GPRC5A, ID2, MUC5AC, CTSD, KRT5, SCRG1, ANGPTL4, SLC25A37, SFRP1, S100B, TYMP, SOX11, MGLL, ECRG4, RPL7A, CAPS, KLK6, GOLGA3, KLK10, RPL12, ELN, ARHGDIB, APOE, ZG16B, FBXO32, S100A2, FOS, ACTA2, GGCT, HILPDA, CGA, TSPYL1
Column: jci-134-164227-s196.xlsx-global-gene

Genes (200): USP47, HSBP1, MAGED1, RO60, LRRC61, ACTG1, S100A16, MDM4, HDLBP, DUSP1, CDR2L, PEA15, NHERF1, STIP1, MARCKSL1, ELP4, PUM1, TACSTD2, NQO1, CEACAM6, RALY, SCAND1, DYNLT1, SLC35E1, RTL8A, PSCA, IFI6, PTPRF, ISOC2, LONP1, TCP1, TMEM106C, RPS12, ZC3HAV1, ATP5PO, CCNI, GAMT, KRT7, SON, TMSB4X, SPCS1, S100A10, SLC7A8, THRSP, RPS27A, SLC12A2, PGRMC1, ECI2, GPX1, STC2, PRSS23, COMMD7, TSR3, CENPX, VTI1B, RAD21, YWHAB, TSPYL1, ZNF106, SLC16A3, DSTN, MRPL48, PISD, PRELID3B, YTHDF1, DDIT4, POMP, ANXA9, MYCBP2, RWDD2B, HTATIP2, GSN, GDPD3, ABRACL, TMED3, MTRES1, CDC20, SDCBP, GGCT, BMPR1B, ANXA2, JPT2, SQLE, TAGLN2, BST2, SMIM22, UCP2, LDHA, PPP2CA, SOD1, S100A14, PDLIM1, ALDOA, KLF2, RNF7, MTPN, HTATSF1, ATP5F1E, TMUB2, NAMPT, TMPRSS3, TUBB4B, SAP18, CCT8, EZR, BAG3, CCT2, ABHD14B, CCDC32, NANS, NPY1R, ENO1, GID8, ASS1, CXCL13, ACTR3, MYL6, TMEM54, BCAP31, ERGIC3, LRRFIP1, PIK3R3, IFIT1, NAPRT, ANKRD27, MYLIP, BPIFB1, RPL13, RAMP1, AAMP, TSPAN1, HSCB, TCF25, EIF3B, TMEM70, SLC25A39, DCXR, BAZ1B, PSMD2, AMPH, PERP, MGST1, PGLYRP2, ALCAM, ARPC1B, SELENOH, KRT8, UBC, INTS1, VTCN1, UBE2C, RBCK1, BHLHE40, SLC39A6, NR2F6, CEACAM5, PDZK1, CRIP1, PKMYT1, EBP, FLOT1, TNFRSF12A, ETNK2, LARGE1, VAMP8, LYRM2, CAPN2, TIMP4, PPA1, RSRP1, SUSD2, DNALI1, FKBP4, RPL21, RAN, ETFA, PCYT2, GAPDH, SRP68, MT-CO3, GABARAPL2, RRBP1, MCRIP1, PFN1, JPT1, AZGP1, S100A11, QDPR, CTDSP2, CANT1, TMEM230, IFT20, DEPP1, SLC66A3, PCBD1, MARCKS, SPR, SQOR, NEDD9, TM9SF2
Column: jci-134-164227-s196.xlsx-HCI005-gene

Genes (547): TBCB, SRPRA, WNK1, GGNBP2, SERTAD1, SGSH, SEC16A, SLBP, SUSD2, ATP13A2, ITGBL1, TRAPPC8, CAPS, FLII, TRADD, TCP1, DIXDC1, RHEB, EIF4G2, NR4A1, BGN, FBXW7, NASP, ATF6B, BCL2L13, UBE2J1, ZNF786, IARS2, TEDC2, GPRIN1, MCM7, UBC, CP, C19orf53, A2M, KRT7, SSRP1, SMAD6, ATXN10, DECR1, TES, COTL1, TTC1, RSPH3, SLC25A43, EZR, IGFBP7, ADM, CPM, TESMIN, SNAP47, GPX1, STARD10, AFG3L2, PERP, UBE2S, MAPK1, CAVIN3, PABPC1, EML2, NAGLU, CSTPP1, L3MBTL2, GFOD2, AKR1C2, SF3B3, ERP29, DDR1, STMN1, ANXA6, HACD1, CSNK2B, TMEM238, PKN1, EFEMP1, GOLGA3, UQCC6, NICOL1, NME6, PCMTD1, GMPR, SYNGR1, PRSS16, SRD5A1, DALRD3, S100A11, ABCG1, CCN1, EMC9, B4GAT1, MYL12A, KRT86, RRAS, RETREG2, VSIG10, EGR1, ABTB1, FCGRT, PMP22, LRRC8A, SERTAD4, TMEM147, SMIM29, AHNAK, SDC2, POFUT4, MRPL58, PLOD1, PPP1CC, HTT, RAB10, EIF4G1, ZBED4, DSG2, ESYT1, ITGA6, MAP1B, MIDEAS, AKR1B1, COA7, RNF121, TMEM98, NKX2-5, MYO1C, SDC1, CRB3, SNRPC, ARMH1, FMOD, MAGED2, EIF3CL, SPDEF, H2AJ, CTSF, OTUD5, GRN, PLP2, ICMT, RPL3, CSNK1G2, UBXN11, LARGE2, NEDD8, BET1L, SLC22A17, GPI, PGAM1, SELENOM, FKBP1A, RBM15B, TMEM175, H2AZ1, NFIB, HEBP2, COL2A1, SECISBP2L, FKBP10, CAPN2, ELN, GJB2, TBC1D10B, TPI1, SERINC3, COMTD1, GPX3, MRPL12, MGAT4B, LRPAP1, TSR3, RLBP1, MYO6, SOD3, MRFAP1, SPATA20, CHTOP, DDX49, KRT81, CAPN1, HMGB2, ZNF655, ACTN4, MSMO1, ZNF568, AGBL5, ANKRD11, ZNF70, GAA, RAB11FIP4, MARK3, GCLM, MGLL, P4HB, ELF3, ARPC1A, DDX39A, CST3, P3H4, DSP, HTATSF1, KLK10, YWHAH, NDRG2, DYNLT1, HTATIP2, MRPL51, SLC2A1, MAPRE1, HELZ, MPV17L2, KLK5, VBP1, FOSB, CAMK2G, PLD3, RBP1, SCARB1, ATP6V1A, HTRA1, PSAP, DNAJB1, ATP2C1, FBLN5, CHRM3, USP2, ENY2, RPP25, MYL12B, APOBEC3B, RAP2B, PTGR1, NDUFS5, SLC7A5, ZNF76, ELOC, CREB3L2, DTNB, PDIA3, CD59, FUBP3, S100A16, MEA1, HSPA8, CCN2, COL9A2, UBE2N, ST14, CAPNS1, TMEM45A, CKS1B, TMEM176A, AARD, JPT1, ITM2C, NAXE, FAM89B, TCEAL8, PRXL2A, HRAS, NCOR1, SMIM12, ATG101, H2AC6, SLU7, TINAGL1, WSB2, ZFYVE27, TPM4, IDH3G, ANXA8, PTTG1, RNF34, NHP2, MYH9, SMOC1, ZFP36, CLTC, EGR2, DDB1, PPT1, ERBB2, BOC, POLR2I, SLC39A7, TAGLN, FXYD6, SSNA1, NOP53, B2M, DUSP1, PKMYT1, DDX5, ARF6, MAN2C1, CYB5R1, SHC4, DCXR, BAG6, ECRG4, KANK4, AKAP1, DHRS3, ITIH5, GFM2, PIGT, SNRNP25, TMSB10, CITED4, SQLE, KRTCAP2, MLST8, MT-ND4, SCP2, ATRAID, CD81, LARP1, MT2A, PIGS, APRT, SAMM50, IL34, BCR, PA2G4, TMEM179B, SERF2, STAC2, RCCD1, DHDH, MIA, SNX7, CDC34, HSD3B7, GIPC1, CNIH4, SLC26A2, NAA50, DDIT4, ITIH6, IL17RC, PGM1, TUBA1A, IGFBP3, PRR13, COL11A1, JUN, CRISPLD1, CTNNB1, USP7, ZG16B, CLDN3, IER2, CLIC1, THBS1, CLDN7, NUDC, HPS4, MFGE8, SMS, FUNDC2, LRRC41, UNG, TRIM49B, ACOX3, TYMP, RAB32, JTB, TTC39A, IRAK1, SCD, S100A14, GABRP, MAP3K7, OXSM, MAGEF1, BAZ1B, ECHDC2, ACO2, HDLBP, ENO1, PRELP, TBC1D7, TTYH1, PRCP, ULK3, TMSB4X, EBNA1BP2, DNAJA1, BTG1, NOP58, SLC41A3, LMCD1, MYL6, NME1, YY1, PMAIP1, SPRTN, ANXA8L1, SEPTIN4, ANGPT1, SPOP, HIRIP3, S100A10, RABEPK, EIF3L, GPM6B, PRCC, LMF2, H4C5, TMEM218, KCNK5, ANXA11, ZNF165, CAVIN1, TMED3, GSPT1, CDK2AP1, QSOX1, CDKN3, PCCB, BTG2, KRT16, PPM1J, TBC1D16, B4GALT2, KCMF1, CNOT2, GADD45GIP1, VIM, SRI, TPM3, FOS, RBFOX2, PDE6B, C1orf122, ELF5, GAPDH, TAGLN2, RAD21, CLPTM1, DCAF6, MRPL10, ST3GAL1, MAL2, AZGP1, EFNA1, HECTD1, POP7, TPM1, KLK6, JUNB, BAP1, CMTM7, NOTCH2, SCPEP1, SPHK1, CD24, MELTF, RCAN1, LGALS1, MT1X, RNF7, CRTAC1, P4HA1, TMEM108, RNPEP, GSN, EPHB3, ALDH7A1, IPO7, TACSTD2, KRT17, ALDH9A1, CPQ, ANXA1, SLC25A39, MYO7A, QDPR, NINJ1, ANXA3, MDFI, GGCT, TUBB6, TSC22D3, PKM, BDH2, PDLIM7, MT-CO2, NT5DC2, TNFRSF12A, ABCA3, PRELID1, CHI3L2, CPSF2, SIVA1, PIEZO1, CEP85, NR1H2, FOXM1, SPATA2L, NBDY, UNC93B1, VPS29, SF3B5, GDF5, ABHD14B, SNRNP200, TMEM176B, SLC25A17, TIMM17A, EMC8, BBX, HAPLN3, ARPC5L, MON1A, RAF1, COL9A3, TELO2, MOGS, VGLL1, ALDOA, WWOX, COPS4, PSME2, BBS4, NPC1, FANCF, TCTA, PEPD, YIPF2, WIF1, GNB2, S100A4, PTTG1IP, MTPN, CDK16, HUWE1, ITM2B, FBXO32, MT-CO1, DPP7, RDH11, TGOLN2, YKT6, EGFL7, GNPTG, UACA, PGK1, DEDD
Column: jci-134-164227-s196.xlsx-H3204-gene

Genes (450): TMEM160, KRT16, SPAG7, AAR2, TXN, METTL1, CCN1, PPP1CA, GSS, DOCK7, ROMO1, KLK10, CALML5, ITGB8, HERPUD1, FOXC2, PLEKHF1, SFN, CHI3L2, PDIA3, KIF5B, EIF3L, SPTBN1, KRT6A, BMAL2, SKIC8, S100A6, CFAP58, RSF1, HEBP1, HLA-A, TMUB2, MFAP5, FBXO7, PHPT1, DHX36, NPC2, S100A10, ANXA3, SLC25A37, TUBA4A, TCEA1, PEA15, TRIM16, GFOD2, TMSB4X, NUCB2, SCPEP1, PSD4, CFAP68, S100A16, PPIA, RB1CC1, VGLL4, ZFP36, KRT14, SSNA1, ATF3, ANGPTL4, CADM1, MYO1C, EDN1, TFCP2L1, P2RX4, VEGFA, FTH1, YPEL5, DENR, CXCR4, FURIN, CP, ISG15, MAFB, RHOB, PCMTD1, ATP5F1D, H1-2, CPE, PRCP, DEPP1, PPHLN1, EIF6, JOSD2, H2AJ, PLPP2, TMEM11, UQCR11, KLK7, DYNC2LI1, MVP, CLIC1, EPHA2, BIK, HOOK2, NBL1, SPON2, SUSD6, EZR, WDR45B, ZNF791, MCM2, HMGA1, ABI1, NFIX, CTPS1, GAPDH, ALDH6A1, IDH1, ING4, LSM4, CBFA2T2, DNMT1, S100A14, MRPL14, HMGCL, LURAP1L, WFDC2, LMF2, TUBB2A, GVQW3, C1S, IRF6, CUL3, ENDOG, RNF150, CDK2AP1, RPS6KB2, INTS10, HNRNPA3, SH3BP5, CAPZA1, NCAPD2, ITPR1, MTCH1, FXYD5, ARL8B, KRT8, SAT2, MRPS7, TSPAN13, VIM, B3GNT9, CAVIN1, FBXW5, CACYBP, NR4A1, PMAIP1, TAGLN2, EPS8L2, SGK1, STARD3, SSR1, FBXO32, NDUFB9, HR, COL12A1, DNTTIP1, DAPK2, PHLDA2, ECH1, PAM, MYL6, TGFBI, HES4, STK25, CLPB, LOXL2, C1R, NIPSNAP1, PKP3, ANXA11, RNPEPL1, KLK6, VARS1, PSMD2, PYDC1, TNFRSF12A, ZFP36L1, PER3, MYO5B, MGLL, KCNN4, CKS2, COMMD7, EIF5A, GPNMB, PGAM5, TUBA1C, TSC22D1, UBE2J1, WDR1, DBN1, ZFR, MIF, PLIN2, APRT, ADORA2B, RANBP1, TMEM45A, KMT2E, MAFF, FGFR1, KRT5, RNF11, S100A11, HSP90AA1, TEFM, SNX3, RNF7, IGFBP3, CXCL2, FOLR1, FTL, COX6A1, PLA2R1, ARL6IP6, SDCBP, BLZF1, CEBPB, NXT2, YWHAZ, SCGB2A2, SFRP2, CHMP1B, STX10, YWHAH, TNPO1, PHF19, KRT15, PHGDH, FAM110B, RTN4, RAD51B, COPZ1, CCNB1IP1, DUT, KLF6, IER2, ALG3, PSMC5, MAL2, ARF6, RHOD, EHF, TSPO, PRLR, BICD2, CA12, SERF2, PRDX4, PSMB3, FLNB, DDX41, FOSB, B2M, CD164, HILPDA, PPM1G, PRELP, CNOT12, UBE2C, WSB2, TENT5B, IP6K2, MLF1, DEF8, COL6A1, TMEM123, SULT2B1, ARPC1B, FOSL1, LPIN1, SELENOM, EIF4G1, KLK5, PPT1, PLAAT3, WSB1, RARRES1, HNRNPAB, NSD2, IMP3, SFRP1, LZIC, TUBB4B, CUL4A, SRSF6, IRF1, TTN, S100A13, MRPL4, MGAT4B, SRPRB, GTF2B, MYL12B, BHLHE41, APOBEC3B, ACOT7, PLP2, MBOAT2, ANXA2, METRN, ZDHHC9, EMC2, SQSTM1, VAT1, YIF1B, ATP5F1E, PSENEN, CD81, RAD23A, TYMS, SBNO1, MYB, CRBN, COL9A2, LYPD3, IARS2, SLC27A4, ID2, SLC10A3, TRADD, BACE2, ADGRE5, MTSS1, PROS1, MRPL27, ACTL6A, BIRC3, POLR2L, MBD2, LDLR, SS18, UBE2A, LCP1, CTHRC1, FST, SNRNP200, HAPLN3, LAPTM4A, ARSA, MTHFD1, NDRG2, ANXA8L1, ERO1A, ACSL3, GRN, FLII, CREG1, ALDOA, DHRS3, PIMREG, PDCD4, DSG1, KRT6B, RHOV, EPS8, LGALSL, CSDE1, OSBPL5, MIA, TRIP10, ATP1B3, ARF5, SERP1, GADD45A, ANKRD37, FDCSP, BNIP3L, NFKBIA, PIM1, RGS10, PSAP, SOX4, CSNK1A1, MORF4L2, LDHA, SCCPDH, CCND1, RAD21, CNDP2, MYEOV, DDIT3, RPA1, FOS, ERG28, UPP1, NELFE, PFN2, KLF10, FADS2, ADO, GLTP, TUSC3, RO60, SLC29A1, SH3BGRL3, HLA-B, LIF, E2F4, FN3KRP, CLIC3, TMEM106B, ARRDC3, DPP9, IER3, SLC2A1, HES1, PPA1, CEP131, VTCN1, DDOST, HLA-G, BICDL2, PIK3R1, NT5DC2, CHI3L1, NDRG1, GSN, PFN1, NCK1, TMSB10, CD24, COLGALT1, TMEM9, MICALL1, ZNF346, OGDH, TST, KRT7, CASP14, SOX9, GET3, GAB2, CHP1, CCDC91, DUSP1, GRPEL1, ADM, THBS1, TTC17, CCT5, CDK2AP2, FN1, TFRC, CAMK2N1, MFSD12, TUBA1A, IRAK1, RTL8C
Column: jci-134-164227-s196.xlsx-H4272-gene

Genes (1174): GTF3A, GOLGA4, ZBTB21, DDX56, SDCBP, NFE2, POLL, RERE, BCAP31, VAMP8, RPS21, POMP, E4F1, ENO1, DUS1L, DNAJB1, ETFB, CBFA2T2, MRPL13, PSMD8, ZFP36L2, RER1, MT1X, GPX1, CARHSP1, ARID4B, FADS3, TRPM4, ARPC1B, PPA1, DECR1, SRD5A1, ATP6AP1, MZT2B, TRIM3, DDR1, CFL1, GPX2, ECI1, HINT1, ETNK1, HSP90B1, EBNA1BP2, TMEM106B, POLD4, SLC25A29, TM7SF3, YBX1, UQCRC1, PSMA7, RNF113A, RASL11A, CLPTM1L, CEACAM6, ACTB, NQO1, ZFP36, CLPTM1, CCNE1, TSPAN13, PGAM1, ZNF749, TNRC18, SRSF1, UBXN6, USP47, MAGI3, CD63, PWWP2A, SPTAN1, EIF4EBP1, ZMPSTE24, POLM, PGF, EEF1A1, VPS28, GADD45B, ZFP36L1, SDHA, FOSB, ERAL1, CDC42, CAST, GRAMD1A, ZFC3H1, EPPK1, ZNF563, UBR4, ERLIN2, ANKRD36C, PSMB5, ZNF577, NDRG1, DNAJC17, MON2, ATP5MK, NHP2, TIGD7, PDK1, MCL1, TMEM41A, SPTSSB, S100A16, OSGEP, CTNND1, PPP2R3A, IGFBP2, DDIT3, TCF25, ANP32B, ATP5F1A, SFXN2, MEX3C, ENY2, NAPRT, MYH9, NEDD8, APH1A, SLC4A8, PSEN1, NUDCD2, MICALL2, ADAM15, ST14, CCDC18, DSTN, TEX54, GPR37L1, SOX9, MBOAT7, MED29, UCKL1, CPEB2, ZNF347, MYL12B, RRM1, C1orf174, H2AC16, SPTSSA, MLEC, NFAT5, TMBIM6, G6PD, MTCH1, SCAF4, SOX4, LYPLA1, RNF7, PRKAR1B, ZNF24, LRATD1, GHITM, TMTC1, STUB1, TLE4, CS, FLOT1, ATP5PB, TAOK3, SNRPE, CIAO2A, TRA2B, SLC20A1, MYL12A, NKX3-1, ANXA3, MCRIP2, SF3B6, LAPTM4A, APOD, PDIA4, CXXC5, H2BC9, PEX19, ETHE1, ARGLU1, PDCD7, KLF5, TAF6L, H4C1, SNRPC, PPP1R3D, HACD3, OSTC, TSPO, PDF, LYPLA2, C14orf119, POLR2L, SDHB, CDC25C, DYNC2I2, TRAF2, SLC10A3, CDKN2AIP, ASXL1, METTL16, H1-5, OGFRL1, UBE3A, NUFIP2, MAP2K2, MRPL23, CYP20A1, CSKMT, ACO2, CACUL1, DNASE1, ZNF160, SRSF7, SRP9, KRT8, IER5, RPP25, SETD5, JTB, DHRS7, USF3, HTATIP2, CEMIP2, EGLN3, ZNF143, KRT81, BTG2, TRAP1, APP, C21orf58, ABCB9, RAC1, CBLC, CAPG, RIPK1, PSMB4, JMJD6, SLC8B1, GPI, ADGRF3, KDELR1, ZNF83, S100A11, IL13RA1, CAPN2, LUC7L2, TSTD1, CNNM4, CDKN1A, MAPRE1, OSR2, VCF2, ASTE1, SLC20A2, APEX1, GRIN1, CSNK1G2, APLP2, MRPS7, EIF6, H3C1, SLPI, ZNF586, H3C8, CNNM1, SNRPD2, INSIG1, XRCC6, RACK1, TSPYL2, ODF2, GDPD3, ME1, TMEM59, EGFL7, ERGIC3, PIM2, CEBPA, MGST1, SLC6A6, TAPBP, NRP2, NT5DC2, BCCIP, HGD, PDLIM1, ARL6IP5, RABAC1, MRPS15, STAT6, RGL2, LTAP1, SOWAHC, MRPL54, PLP2, CRELD2, RRBP1, CRIP1, FAM53C, ATXN10, PPA2, CDK13, CCDC124, PLBD1, LRPAP1, H2AC8, HMGN2, NRBF2, DOK3, APTX, DNAJA4, KRT4, PIGT, TMEM219, NMRK1, ATF5, GUSB, HDAC2, ZSCAN31, DUSP28, RAN, ATF6B, RSRP1, DAD1, SCOC, PKD1, CHPT1, LAP3, RNF187, DNAJB9, H2BC18, CXCL16, NDUFS6, EIF4A1, MARCKS, MACF1, TFRC, EIF3K, COX4I1, PTPDC1, NR4A2, NDUFS1, XPC, TXNDC15, ATXN1L, RPS5, MSRB2, MAPK13, TMEM230, DLX3, DIS3, FDX1, KNOP1, H3C11, QSOX1, ZNF84, NIT2, NDUFB7, RPL36A, CAPZA1, UQCRQ, CDIPT, OS9, HTRA1, TOR1B, RPGRIP1, ELF5, DUSP10, ATPAF1, EIF2B2, AKR1A1, SLIRP, PSMD1, B2M, BAG1, MYO5C, ITGB4, NSMCE1, IP6K2, CD9, SON, SLC9A2, MRPS18B, TMED10, SAP18, BIRC6, RABGEF1, NHERF2, RNF44, IQCN, CEP78, LAMTOR1, ARHGEF37, H4C3, NDUFAB1, KRT7, SLC48A1, NECAP1, FAM177A1, CCND1, TMEM9, SUN1, SERPINA1, MRPL15, RASL11B, APRT, UFC1, NAXE, OPLAH, CTNNA1, EIF5A, TASOR2, CYB5R1, FKBP1A, CGA, TIPARP, ARL6IP6, MYO1F, JUND, RHNO1, TRIP11, GDF15, TRPS1, PARN, SRSF5, SRP14, ZC3H10, CIMIP2A, CKS1B, MYO1B, TALDO1, EPB41L1, SHPRH, COX5A, ZNF480, DNAJB4, ABHD14B, ZFAND5, KLHL21, MRPL3, ERMP1, SDF4, RPS3, SRPK1, DBT, FRS2, PMAIP1, EIF5, UBA52, H3C3, RNASEH2A, STK25, FAM43A, ARF1, NFKBIA, ARHGDIB, KLF4, TAF7, MVP, PER3, CCNE2, DEGS2, ARRDC4, WDR74, FRAS1, CSRP1, SOX11, KMT2E, PPP1R3C, NIPSNAP2, NFKBIZ, TSPAN6, TFG, SRPRB, CPEB4, PRXL2A, PDLIM5, MDH1, SIAH1, FOS, H2BC21, PSMD11, TANK, RASGEF1B, N4BP2L2, PSMB1, RPL13, CDKN2B, BEST1, UBE2Z, ZNF552, CHD6, PPFIA3, CLDN3, SPSB2, GCC2, YWHAG, PRDX1, FAT1, CRISP3, SRSF6, NUDT4, TM4SF1, TBC1D12, APIP, NSMF, MNX1, OVOL1, PLPP2, SECISBP2, IKBIP, UAP1, ANKRD13D, SMU1, LDOC1, RND3, PFKFB3, CNPY3, LAMA5, SRRM2, PGGHG, CTSV, RBX1, ITGB5, DUSP1, HIGD1A, RHBDD2, AIF1L, H3-3B, DCXR, CNBP, PRDX3, SPINT1, RFWD3, GOLM1, SLC44A4, NSUN4, RBM39, SNTA1, H2BC3, TWF1, GTF2B, MAP3K8, GDE1, MYL6, DMXL2, AUP1, TAGLN2, TP53I11, GANAB, ITM2C, EIF3B, NUAK2, LRRC14, KCNB1, BET1, AP2S1, CCT5, CRABP2, AK2, TENT5A, SNAP47, NUP210L, TUFM, YIF1B, GBA1, IGFLR1, TXN2, NDRG2, MAFB, BRMS1, VAT1, MXD1, KDM4A, NASP, NDUFB9, ALKBH2, ELMOD3, CCNG2, RTN3, CSRNP2, BAG5, ARFGEF2, TXNDC11, POU3F1, LAD1, ZNF701, SLC19A2, RAB1B, GPRC5C, ZNG1A, FIS1, BLVRA, BCL2L11, AKAP9, SNRPG, USP27X, ATAD5, FCGRT, RPL8, AK1, CST3, ZFYVE16, TMED3, PTS, CALR, CHMP5, ATXN7L1, LRRN1, ZNF219, CCDC32, ZNF706, RASD1, CTSB, AGR3, MAN1A2, BRD2, JUN, RPL39L, SEC16A, RPL5, REV3L, ITGB1, FBL, SEC24B, DPP7, H2AC17, DSG2, NDUFA13, RALA, FBXO32, DNAJB12, SESN1, INTS6, RCN2, ABCA1, NARF, TMEM45A, YBX3, URGCP, YIF1A, TRIP6, COPB1, GOLGB1, ACTN4, SBNO1, RHPN1, ECHS1, PSMB6, SDC1, RPS4X, GSN, POTEC, IRAK4, CLK1, PCBP2, TAX1BP3, TM4SF18, CHMP3, SELENOT, HNRNPA2B1, ZNF302, NOMO1, ZMIZ2, AP2M1, CHID1, PPME1, LRRC25, H4C5, NCF1, CCNL1, MDH2, TOX3, ALG3, THUMPD3, GGCX, DHCR24, COX7A2, ZNF248, CEBPD, MZF1, SLC16A13, NDUFA10, CELSR1, NCLN, KIFBP, PAK2, ACAA2, ZNF423, NDUFV1, STOM, CAV2, MRPL37, RNF167, PIGX, KHDC4, POLG2, SNU13, B4GALT1, VDAC1, DDOST, ATRAID, NGDN, MYO1E, CTSD, HSPE1, RC3H1, HSD17B7, RPL7A, PPP2R1A, COX8A, COX6A1, NME1, CLIC1, ARF5, FBRS, ERP27, MAL2, EPCAM, THAP9, SMAD2, CTNNB1, MDK, LAMB2, CUTA, AURKAIP1, HSPB8, ERBB3, ARL4A, H2BC5, SNX5, ID2, ZSWIM8, NPC2, COXFA4, KLF6, TPP1, NR4A1, TIGD1, PRDX4, CTSZ, SELENOK, MGP, BEX3, HAP1, PSMA6, TMED4, CNDP2, RAB26, RNASET2, CDR2L, SLC35A4, TTLL3, AZGP1, CSNK1G3, NAA38, CD82, CHCHD2, YIPF3, CCDC9, TRNAU1AP, IFITM1, ZNF296, MAF1, POMGNT1, IFI30, OAZ1, TOB1, TMEM141, S100A14, GRN, COX6C, ATF3, CSDE1, TSPAN1, AP4M1, FLII, EBP, HIGD2A, ALDH2, PEPD, SOCS1, LAMP2, EIF3L, PLK2, MGRN1, APMAP, CTSA, PCDHGA12, LMAN2, BCAS4, PYGL, SPR, GLTP, CHMP2A, GTF3C6, CTDSPL2, CYC1, TRIM66, MANF, GSTP1, WTAP, ANXA5, TOGARAM1, MIDN, H1-2, PAFAH1B3, PFN2, TMEM109, TMEM79, PON2, NQO2, NOCT, PPP1R37, REEP5, FGFR4, IFRD1, CCDC142, FASN, PHYKPL, PHKG2, N4BP3, FASTK, ADAMTS1, CFAP96, PIK3R3, PPIA, DOLK, H2BC15, MRPS10, HEXIM1, MAP1LC3B, LTO1, TOP6BL, DDX3X, WSB1, PARP16, MRPS16, EI24, GCH1, H2BC11, BTG1, IFT22, MRFAP1, AGO3, PPP1R13L, CHD2, TMEM106A, SLC10A1, ANKRD11, CD59, RPN2, TBCB, RSBN1L, EML2, SQOR, BRWD1, COPS9, SPCS1, GINS4, SLC5A3, ACP1, H4C2, YIPF2, FTH1, SERTAD1, MTRFR, CDK5RAP3, NXF1, LIN7B, MOCS2, SMIM14, PTOV1, CLASRP, SLC39A2, CRISPLD2, HOMER3, SDHC, KDELR2, MTHFD2, PRRG2, CCDC12, LSM5, CEBPG, CYP51A1, SGPL1, ALKBH4, MSX1, CDK12, ANXA6, VEGFA, PNRC1, WDR1, SLC25A39, TSC22D1, YWHAZ, RGS16, UBAC1, AP1M2, EIF2S3, NDUFC2, RHOC, NAA50, DUSP5, ERP29, PCDHGA10, STX16, RBM5, DNAJC10, WDR26, RAD9A, EEA1, HMOX2, RHOB, ZNF616, OCIAD2, DARS2, GADD45G, JUNB, ATP5MC3, GATAD2A, CLU, MLC1, PDIA6, PKP1, EFHD1, COX7A2L, RPN1, RAB5IF, NDUFB8, TUSC3, ATE1, DDIT4, FUCA2, IER5L, HOOK2, NME2, SHLD2, RPS10, RALY, HMBS, ZNF264, ZG16B, ATP5MC2, SOD1, POLR2E, NABP1, SLC25A25, PURA, TFAP2C, AFMID, GLB1L, COQ7, PSME1, S100A13, PLK3, EIF4A3, USP40, TMBIM1, NTAN1, ARPC2, CANX, PITX2, RPS27, RPS3A, IFFO1, ZBTB43, TMEM87A, RRP12, MRPS17, ERN1, ILF2, HIVEP1, SCARB2, YKT6, H1-4, ZNFX1, CDC42EP3, RBBP6, TMEM132A, EMC7, SUCLG1, C1orf122, GLB1, SPINT2, CLDN4, ADM, ATP5F1C, ATP6AP2, PTTG1IP, NDUFS5, NCAPD3, CPE, EGR1, ATP5F1D, GGCT, MYLIP, TKT, ZNF335, VMP1, TIMMDC1, SLC39A6, WARS1, ACADVL, STS, ACAP3, P4HA2, PCF11, LBHD1, DDAH2, PBX1, PPIC, H2AC11, BACE2, LSR, PRELID1, GMPPB, UBN1, ANAPC11, MRPL41, NKTR, KDSR, UQCC6, GLRX3, ANKRD37, ZXDC, ATAD2B, PPP1R13B, HES1, BSG, FAM13A, KMT2B, PHLDA1, KRT86, TMEM87B, SMG1, PCLO, ERGIC2, AQP3, ATP5F1B, EFEMP1, ARRDC3, CAPN1, RHBDD3, CPSF3, TOB2, PRR13, OST4, ITPA, H2AC12, S100P, H1-3, RSRC2, MGST3, HADHA, ASRGL1, SSR4, LDLR, EPS8, GPCPD1, SMPD2, H3C10, RFNG, TBX20, AUTS2, ZNF292, NDUFB6, MRPL12, ELAPOR1, PARM1, SPTY2D1, VPS35, TEX2, CDH1, ANXA2, AMD1, GPAA1, PPT1, PRDM2, VAMP1, TAF1D, SLC25A5, PSAP, CALML5, CD81, RBMX, PDHA1, NDUFB2, SSR2, IRF1, NDUFA11, ATOSB, MTCH2, NAA10, TRIL, PPP1R15A, RELCH, INVS, ITM2B, NDUFV3, TMEM223, FUNDC2, COPE, MZT2A, PIK3IP1, LGALS3, PPP1CB, LACTB2, ELF3, PINK1, CHCHD7, RFC4, LAGE3, HNRNPUL1, CHCHD3, SMIM12, ARPC4, STARD10, ARL4D, PPP1R12B, SYPL1, ECT2, ZCWPW1, SLC38A2, TRIM13, KDM6B, GMNN, DEPP1, ACACB, KDM5B, ZC3HAV1, EZR, MED19, ANGPTL4, LGALS3BP, SH3RF1, ATP6V0E1, LUC7L, PDIA3, CEP350, UQCRH, WDR37, HERPUD1, SLC27A4, GPS1, UBA1, H3C12, RND1, PFDN5, TRA2A, TRNT1, CSAD, H3C7, UBE2M, ZNF217, DPY30, AGR2, LAMP1, IDI1, YWHAH, LAPTM4B, BZW2, IER2, PACRGL, PRODH, UNG, TM9SF2, HRAS, TMBIM4, ATP6V1D, CDCA2, PSMB3, CEACAM5, ACOT7, MRPS12, ST6GALNAC4, PJA2
Column: jci-134-164227-s196.xlsx-HCI009-gene

Genes (354): ANXA3, TUBA1C, GNAQ, RPL13, RPL15, LRRC27, MIF, PSD4, SCRN1, RHOB, STYXL1, RACK1, HID1, SCD, RUSC1, FABP3, CCS, TMEM97, DDIT4, KRT86, HMGN2, TSPAN13, CD59, TPI1, TAF7, POP7, CCNL1, MXI1, JPT2, SDR16C5, OPTN, RAB32, SAC3D1, SLC44A1, OBSL1, CDR2L, RPS4X, GBF1, EGFL7, RPL30, CBR4, C1orf198, ALDH3B2, CDKN3, SUGT1, METTL26, ELP2, PPT1, GSPT1, RPL32, SMC2, AQP3, STRAP, PYGB, KRT7, DKC1, CD24, RNASEH2C, ASAH1, PIAS3, MDK, RAE1, VSIG2, TFF3, SSBP2, H2BC21, TCERG1, RPL29, RMND1, EXOSC3, RHOV, NPM1, GADD45B, NAPRT, RPS3, SLC27A3, S100A14, NAAA, SCAND1, AKIP1, ISG15, PTMA, PGLYRP2, GAPDH, CRACR2B, RPS15, TSPAN1, GSN, RPS19, MUC1, BAG1, NME4, PSMD1, RPS2, S100A16, S100A7, NFKBIZ, CA2, SLC44A4, EVL, TSPAN15, VPS18, ANAPC13, RPL12, RPL34, ST3GAL4, TMEM70, CCNB1, FLII, NOP53, BCAS1, RPS3A, RHOC, EFEMP1, CAPN1, SLC29A1, CIAO2A, MISP, ERO1A, SPAG16, TMEM14B, FTL, YKT6, COLGALT1, TMED10, ARLN, CD9, GHITM, HNRNPC, CCNB2, DDIT3, NACA, ANKLE2, ERBB3, STC1, RPS24, WSB2, SCCPDH, CHLSN, RPL31, TPT1, RNF181, SLC35F6, ST3GAL1, IMPA2, CEBPZOS, RPL10, TSC22D3, SDCBP, HACL2, RPL13A, ATP6V1F, CYSTM1, TMEM109, RPS11, HSP90B1, KRT81, TUBA1A, PEDS1, ETNK2, EMC9, TMCO1, ATP6V0D1, UBL4A, ID1, PHPT1, GPX4, UBB, ID3, TCEA2, DUSP4, RAB1B, TMSB4X, C6orf141, SQSTM1, SYT1, MRPL3, CLIC3, SDC1, IFITM1, RPL11, H1-2, NCCRP1, CGA, ACOT7, ITM2B, DAPK3, ARF5, MKNK2, CAPS, LRP10, CLTC, MARCKS, ENO1, ARPC1B, CLDN3, SMIM19, COQ4, HACD3, RPS14, MUC5AC, GPI, IFITM3, UBTF, IMPDH1, KCNE4, PHF11, TNFRSF18, CSNK1D, LSG1, SHISA5, BCKDK, PFKP, TSTD1, LAS1L, RPS9, PLLP, ZDHHC16, COX6C, ACOX2, KLHL35, SHMT2, NFYB, FXYD5, AGTRAP, ISG20, TLE5, IGFBP2, TMEM9, MYL6, ARPC4, SLCO3A1, SIX1, H3-3B, C6orf62, PLPP5, FAM162A, TMEM139, MAD2L1, CARS1, APEH, GNA11, CFL1, TKT, UBA1, PLAT, UBC, WDR1, SMIM29, GALK1, ACOX1, ITGB4, RPS6, PSCA, SLC9D1, WDR13, SNRNP70, RPL7A, TPD52L1, PLP2, HILPDA, LDHA, SPAG4, RPS28, NDRG1, RPS18, DCTN2, CLU, ENTPD6, EZR, LSM4, GFRA1, PGAM1, TRPA1, SRP14, EEIG1, BNIP3, ANKRD30A, CYB5A, TCEAL1, IFI6, BNIP3L, RAB7A, STC2, PSME2, GPRC5A, ACTB, FTH1, PNRC1, MSLN, NADSYN1, PPFIA4, TMEM120A, CYB561D2, DGUOK, EIF3B, ANXA2, RPS27, CCDC74A, BSPRY, ARGLU1, MGLL, S100A10, ANKRD39, ALDOA, PCYT2, KLHL12, SSRP1, ASS1, BAMBI, RPS15A, MAGED2, PGK1, CTSZ, ANKRD37, CLK1, ARF3, CHP1, SLC12A2, ANXA9, FLNA, S100P, DCTPP1, HSPA8, LETM1, AP2S1, PIGH, TEX30, PTGES, EMP2, ANKS3, TAGLN2, MVP, HERPUD1, GDPD3, RPL7, HNRNPA1, SLC25A4, PIGX, CTSL, RHOA, DYNC2I2, RNF114, ZNF703, CORO1A, RPS23, TIMP1, CSRP1, GPT, USP9X, IER2, PSAP, ERC1, F12
Column: jci-134-164227-s196.xlsx-HCI011-gene

Genes (654): PLAAT1, F12, ARMC8, RPIA, STYXL1, NECTIN2, SOD3, SLC39A6, IGFBP3, PSMA2, KRT16, BCAT2, LIMS1, MRPS18B, AGPAT2, SEC61A1, RAD54L2, ANXA2, NT5DC2, IER5, FAHD2A, TIPRL, CCT3, DDX21, BICD2, DMKN, HNRNPU, MT-CYB, CAPZB, ACTR2, RNPEP, CSTB, SCPEP1, LAD1, POM121C, CDCP1, BRD1, ATAD2, PNRC1, MED10, EZR, TNFSF13, PNMA1, UBA3, ACTR1A, PPP1R1B, RPL36, CWC15, SELENOS, OGDH, ASS1, KRT17, HSP90AB1, RPS18, HOMER3, NME1, PGK1, GNL3, C8orf82, NDFIP2, BTG3, STN1, TACO1, IQGAP3, APOO, CENPF, TENT2, S100A13, DPH2, RAB11A, PTBP1, NAMPT, BBOX1, NDUFS1, RUVBL2, MAD2L1, ABI2, FOS, HACD1, TRIP4, COTL1, ACTG1, EGR1, UBQLN4, CPSF2, GRN, ATP5F1C, KCNG1, ATXN10, DDX6, PRMT1, TKT, UBE2E3, CD9, LYPD6B, NOCT, EIF3I, S100A11, HSPH1, RBBP6, SRSF4, EGR2, SND1, FURIN, DST, NSMAF, ZDHHC16, MAGEF1, ZNF91, HSPA4L, DYNLT1, RARRES1, BAZ1B, LRRC59, PRDX2, RPL13A, FRZB, DERL2, ARG2, RAET1L, KRT14, SLC25A29, HSPA8, CGAS, MRPL2, RTP4, KPNB1, YY1, PYURF, WBP2, ATP5F1B, BIRC5, COX5A, STAP2, RPS15, PUM3, WDR4, RRBP1, MESD, YWHAZ, SASS6, PSMD14, RBM8A, NGRN, FSTL1, DACH2, PLP2, RRM2, FABP5, TPD52L2, LONRF2, SHLD2, REEP5, PHF5A, TUBA1C, FLAD1, UBL5, MSANTD4, ALDOC, EEF1D, RPL7L1, SHF, DEDD2, SELENON, HNRNPA0, ZNF32, MTFMT, TENT5A, KRT23, CRTC2, RPA2, CDH1, CXCL1, DSG3, MIER2, LYRM1, RPL31, IER2, DGKH, HSPB1, SCAMP3, GFUS, RMC1, TSEN54, MT-ND2, SFRP1, HSPA4, CHI3L1, MRPL58, SAT1, ABCA13, SEPTIN11, PIM1, SLC35A4, SMARCA2, SNRPA, MYNN, TRAF7, HTT, MTHFD1, MSH2, MTSS2, SNCA, GCA, DERL1, TIMP2, RHOV, GLS, NFKBIA, PAFAH1B1, SMARCAL1, CCNA2, ELAVL2, CIAO1, TRAPPC5, HNRNPM, GNG4, RPL34, TSC22D2, RAP1GDS1, SERINC3, FUS, MYH9, ERBB3, NUDT8, DIAPH1, COQ4, OSGEP, FAM241B, ALKBH7, NELFA, CENPX, ATP6V1G1, CD59, CEP76, ISG20, DYNC2I2, NUDT15, NIP7, HSPD1, FTL, ARPC5L, CPNE3, CDC123, MYO1C, HNRNPA2B1, CENPN, FBXW5, BCAS4, OXA1L, HES6, KRT15, DTD1, GSTO1, CDKN1A, MIA, PRCP, REEP1, EID1, SNRPB, PPP1CA, HNRNPAB, NDUFS8, HAUS4, CALM1, FNIP1, TYRO3, CNN2, SLC20A2, PHF3, PARP1, ZSCAN1, KCNN4, MRPS2, SMIM12, BASP1, DLX5, RPF1, MAP1B, PDLIM7, EYA2, NONO, KRT81, NDRG1, EPCAM, CTSL, SLC52A2, FXYD5, PKP1, KLHL21, RASSF1, PACSIN3, TUBA4A, NKIRAS2, DNTTIP1, RELA, AURKAIP1, ORAI2, SMC5, RPL23, EMC8, ROPN1B, TMX2, DCBLD2, SGF29, LTAP1, HACD3, CAPN2, NAA20, CCT8, SNAPC3, SCLT1, PITPNA, CAPS, ILRUN, NDUFA11, PPFIA1, CAVIN1, SCNN1B, HDAC6, MAP4, TMEM74, PRDX6, TOR3A, NAGK, A2ML1, PKP3, TOB1, AGPAT3, SPTAN1, KIF2A, SWAP70, CHAF1B, RBX1, DHRS3, GTF3C3, DYNC1LI2, CRABP1, HDAC11, DUSP23, OLA1, MDH2, ANKRD40, LYPLA1, PPP1R14C, AAMP, OGFRL1, PLGRKT, PSMB3, PHB1, RGS19, PLS3, MAGT1, TUBA1A, CD320, DDIT4, POLR1C, NCK2, RPL12, TMEM63A, HTATIP2, SYNGR2, PDIA6, MUCL1, NYNRIN, EIF4G2, MDK, TMEM71, MTHFD2L, PRKD3, TMEM129, RC3H1, CLDN1, SPATA2L, SERBP1, MRTO4, MAPK13, FTH1, MCM7, NDUFAB1, AK3, CST3, ARHGEF1, DUSP1, CD109, TNFRSF12A, NAA38, KPNA4, RNF7, PSMC4, CALB2, HNRNPK, ZNF224, ODC1, ITPA, PPIB, JUP, TSPAN15, ESD, ARHGAP5, VRK1, CLDN4, RPS11, WFDC2, PRR15L, CAPZA1, GOLGA7, H2AJ, PITPNM2, ICA1, SLC35B1, BPTF, HEXB, TUBB3, PSMB7, SLC38A1, ASF1A, IQCE, ATP5F1A, TRAF3IP2, CDK4, ANXA1, PCP4L1, ALDOA, AZGP1, MSRB1, ZNF622, ELOVL6, MYBL2, ADH5, ERAL1, UTP18, GPT, HSD17B10, MYL12A, ALDH4A1, PPL, EIF4G1, NENF, TGFBR3, SAE1, MLST8, EIF4EBP1, BZW2, SLC5A6, UBE2N, S100A16, GLA, FLNA, CAVIN3, ACTG2, RAB34, HSP90AA1, KRABD5, CCT4, ZC3H15, PRSS21, KIF5B, RPL3, CRELD2, THBS1, COMTD1, CCT5, EMG1, EXOC3, FXYD6, MAP7, CKB, CFLAR, SLC1A5, SQOR, SMYD2, ST6GALNAC5, SUN1, ANXA3, MRFAP1, DSG2, RFC4, HPGD, SPHK1, ZNF511, DMAC2, SMARCC1, TUBB2A, UBE2A, UPF3B, ACAA2, CANX, SELENOF, TMOD3, CALML5, TWF2, GPNMB, SEC13, CORO1A, PDCL3, PRRC2C, CDK2AP1, DCPS, CGREF1, STRN, SLAIN1, EMC7, NOP56, HDGF, PSMB2, ZNF518B, ATRAID, TYW3, FKBP4, ATP5IF1, MRPL13, DHPS, GAPDH, TPM1, GABRP, BBLN, TRIM13, CMTM4, CDKAL1, LALBA, ACTR3, PTGES2, PCK2, PCSK1N, GHITM, BIK, XRCC6, NIFK, FBLN1, NFIC, RANGAP1, PSMD13, MORF4L2, ACTR3B, NDUFS6, USP22, ARPC1A, CAMK4, ABHD5, HYAL2, KRT18, C3, CHAF1A, LYPLA2, LY6E, SLC2A1, JMJD6, ADGRG6, PSMA6, BCL7B, NDUFAF3, PHLDA3, SERPINE2, MRGBP, NDC80, ZFP36, CSNK1A1, DGCR6L, ARID1B, TYMP, CITED4, DOHH, FH, DPP3, PSMB6, MFGE8, KRT6B, HSPB8, ARL4C, PPP5C, CARS2, CACYBP, EEIG2, SNRPD1, EMC4, ENDOG, EIF3B, C2CD4D, IFRD2, AIFM1, NSL1, NT5DC3, MRPS7, TXNDC9, CMC2, DGAT2, RHOB, GOLM2, PSME3IP1, DDOST, NR4A2, FLYWCH2, VWA5A, FARSA, RPL13, PPP4R1, FBXL6, MARCO, JUN, CCT6A, PSMD12, PSME3, MMADHC, TMSB4X, SRP54, RCAN3, GFOD2, ISG15, PGP, FMR1, DBNL, STXBP6, PHB2, ATP1B3, PLSCR1, OCIAD2, COMMD3, ATF4, ATP6V1E1, SLC31A1, UBA1, RBP1, MOB2, ITGB1BP1, DDX39A, KHK, VPS29, SGPL1, C1QBP, CCT7, P4HA1, TNIK, ZNF764, SLC25A22, MAP1LC3B, WASHC5, RSU1, RPL30, ARHGDIA, NCCRP1, B3GALNT2, KRT8, SERF2, TAGLN, VRK2, PSMC1, VEGFA, RPS20, SLC35D4, CRABP2, ACBD7, PMF1, IVNS1ABP
Column: jci-134-164227-s196.xlsx-HCI001-gene

Genes (223): CGA, ANP32B, RPN2, AMZ2, NANS, HSPB8, AKR7A2, CAPN8, H3-3B, ZNF706, MT2A, HNRNPA1, TMED2, NCCRP1, PHLDA3, ACTB, BSG, ASAH1, BIRC5, BMPR1B, WBP11, TP53INP2, KIF23, CDC20, CKS2, SPINT1, TIMMDC1, ACTG1, H3-5, RUVBL2, TNFRSF12A, CCDC47, CDV3, GSTM3, TP53I3, KRT7, TMX2, KIF3B, DPYSL2, UBB, LASP1, SEMA3B, PFN1, TPX2, NAT1, NUP35, CORO2A, BAX, CCN1, EIF2A, EBP, SLC5A6, MYL12A, NIT2, GSN, EXOSC3, METTL1, PHLDA2, PTTG1, OSR2, TMEM120A, ABT1, COCH, UPF3A, IDS, PCK2, ASF1B, MELK, NECTIN4, ARL6IP1, UBE2T, PGAP6, CRABP2, AQP3, CUL4A, RUNDC1, AGR3, S100A10, SIVA1, VMP1, STMN1, SGO1, EPPK1, AZGP1, TMEM63A, CHID1, TOMM70, SDC1, KIAA1671, ATG101, HMGN2, TPD52L1, SPTSSA, MKI67, FBLN1, HMGB2, TECR, PTK6, BCAS4, RPIA, PHKG2, UBE2S, SDC2, MDH1, PDK2, CSRP1, ANXA2, S100A6, HMGB3, TES, PYCARD, NPW, CLTC, CALU, CENPF, UBE2C, ITGB4, SMIM14, PBK, TXNDC12, GJA1, MRPS25, H4C15, HMG20B, TMEM150A, ECM1, RGS14, KHDC4, S100A14, CLIP1, TRPC4AP, ABCF3, GGH, ZMPSTE24, BIK, KIF22, PPIL4, CCNDBP1, BNIP3L, TOP2A, S100A16, ACAA2, DUSP3, NSL1, S100A11, TAF12, MORF4L2, HSPA6, TEX30, FLNA, CCAR2, EIF4G1, SKIC8, JUP, IER3IP1, TTC39A, UBXN1, CCNB1, PLK1, NUCB2, ACO2, ENAH, DBF4, GREB1, KRT8, CCNB2, GMPPA, CLDN3, TMBIM4, UBA1, EZH2, ZWINT, PLAAT3, GDPD3, GINS3, CNN3, TMC6, EPS8L1, MRPS18A, LAD1, TGIF1, TUBB4B, HADH, THRSP, PPM1G, SLC1A5, PSMD11, PAGR1, MAD2L1, PIGT, PSMD10, UBXN6, VBP1, RAB31, TMT1A, SF3A3, ISG15, MIS18A, BARD1, DDX39A, RAB13, CST3, NQO2, H2AZ1, TFF1, SUB1, ARPC4, DHX30, NPC2, BLOC1S2, GET1, TMSB4X, AP3S1, LTAP1, TMBIM6, RBBP7, AURKB, COX7A2L, PHC2, AURKA, CDC42SE1, CD81, TLE3
Column: jci-134-164227-s196.xlsx-H5097-gene

Paper: PMC11364385 (part 1 of 11)
